Paper: PMC11632981
Gene lists read by software from the paper's tables and supplementary files (Rummagene). Names were converted to human gene symbols, whatever the organism studied; row order is not kept.

Column: jcav15p6784s1.pdf-1-Name
Genes (10): GAPDH SLC2A1 SLC2A11 SLC2A12 SLC2A2 SLC2A3 SLC2A4 SLC2A5 SLC2A6 SLC2A7
